Gene lists read by software from the paper's tables and supplementary files (Rummagene). Names were converted to human gene symbols, whatever the organism studied; row order is not kept.

Genes (5): KLHL2, NR3C1, PAN3, PROM1, FKBP5
Column: BLOODA_ADV-2023-011291-mmc1.pdf-2-Gene

Genes (11): FBXW7, GPBP1L1, KLHL24, DHRS3, RNF220, TBC1D14, PROM1, XPO1, SLC8A1, KLHL2, FOXP1
Column: BLOODA_ADV-2023-011291-mmc1.pdf-3-Gene_name

Genes (17): RAPGEF5, FAM13B, AFF1, REPS1, UBASH3B, RBM33, HYCC1, RARS1, LAT2, PSD3, FKBP5, EMB, NR3C1, PAX5, ZCCHC7, UBAP2, ARID1B
Column: BLOODA_ADV-2023-011291-mmc1.pdf-4-CNOT6L

Genes (17): IRAK3, FOXK2, TERF2, SPECC1, RUNX1, USP25, ZBTB46, VAPB, ARHGAP5, LDLRAD4, FGD6, PAN3, ASXL1, UBAC2, INSR, ZNF609, FLT3
Column: BLOODA_ADV-2023-011291-mmc1.pdf-5-HIPK3

Genes (10): CEP70, QSER1, MBOAT2, ATP5F1C, XPO1, CSNK1G3, SMARCA5, STAG1, FAM13B, SCMH1
Column: BLOODA_ADV-2023-011291-mmc1.pdf-6-Gene_name

Paper: PMC10918493
